Source: Rummagene, which extracts columns of genes from supplementary tables. Genes are given as human symbols even where the study used another organism, and not in the table's order.

Genes (12): KLHL40, TPM2, MYPN, ACTA1, NEB, CFL2, KLHL41, TNNT1, KBTBD13, LMOD3, TPM3, YBX3
Column: jnd-5-jnd170298-s001.docx-0-Group_1_n_12
Caption: OBSL1, RYR1, SEPN1, TIA1, TTN at a very high coverage. The remaining 147 genes (**Supplementary Table 1**)  Supplementary Table  Click here for additional data file

Genes (29): TIA1, MYH3, DYSF, LDB3, CRYAB, FLNC, MYH7, DES, ANO5, DNM2, OBSL1, MYOT, MYH4, TTN, MYH13, MYH8, MTM1, MYBPC2, HSPB8, BIN1, RYR1, OBSCN, SELENON, MYH2, GNE, MYH1, KLHL9, MYBPC1, BAG3
Column: jnd-5-jnd170298-s001.docx-0-Group_2_n_29
Caption: OBSL1, RYR1, SEPN1, TIA1, TTN at a very high coverage. The remaining 147 genes (**Supplementary Table 1**)  Supplementary Table  Click here for additional data file

Genes (8): OBSL1, MYOM1, PYGM, COL6A3, NEB, ANO5, DMD, TTN
Column: jnd-5-jnd170298.nxml--Gene

Paper: PMC6087456
